Paper: PMC9175839
Gene lists read by software from the paper's tables and supplementary files (Rummagene). Names were converted to human gene symbols, whatever the organism studied; row order is not kept.

Column: JHA2-3-171-s008.xls-Hoja4-Unnamed_1
Caption: SUPPORTING INFORMATION  Click here for additional data file
Genes (5): IGK MYC IGH BCL2 BCL6
